Paper: PMC12912608
Gene lists read by software from the paper's tables and supplementary files (Rummagene). Names were converted to human gene symbols, whatever the organism studied; row order is not kept.

Column: pone.0341139.s006.xlsx-Sheet4-Unnamed_2
Genes (5): DIO2, PLEKHM1, C2, F2, RLN2

Column: pone.0341139.s006.xlsx-Sheet4-Unnamed_5
Genes (5): F5, GPANK1, C5, MAB21L3, ARHGEF15

Column: pone.0341139.s006.xlsx-Sheet4-Unnamed_6
Genes (6): CLIC1, C6, ATP5PF, ACKR2, TWF1, HMX1
